Gene lists read by software from the paper's tables and supplementary files (Rummagene). Names were converted to human gene symbols, whatever the organism studied; row order is not kept.

Genes (7): CD82, CRYBG1, DENND2B, MMP11, SDCBP, SP1, ST7
Column: bmjopen-2016-015218.nxml--Case
Caption: 0.93. The clinical details of the women who had a stillbirth are demonstrated in **table 4**  Details of stillbirthsAge (years)ST1ST2ST3ST4ST5ST6ST7ST8SP1

Paper: PMC5730005
